Paper: PMC7940909
Source: Rummagene, which extracts columns of genes from supplementary tables. Genes are given as human symbols even where the study used another organism, and not in the table's order.

Column: atm-09-03-257.nxml--Gene_symbol
Caption: in human PBMCs was metallothionein 1H (MT1H), with a positive FC of 28.6 (see **Table 8**)  Top-ten 10 DE genes in human PBMCs after LPS stimulationUp-regulationMT1HCXCL1MT1GIL1BIL8CXCL5CXCL2RETNMT1MDown-regulationLTFALDH1A1MS4A6AC1QAIFI27CXCL9APOBEC3BAPOC1C1QC
Genes (9): ALDH1A1 CCL13 CLC CPVL FCER1A FUCA1 GPNMB MS4A6A STAB1
